Source: Rummagene, which extracts columns of genes from supplementary tables. Genes are given as human symbols even where the study used another organism, and not in the table's order.

Genes (6): TARDBP, SOD1, TBK1, CHCHD10, FUS, OPTN
Column: metabolites-12-00233.nxml--Protein_Symbol
Caption: C9ORF72, FUS, and CHCHD10, together with a grouped paragraph for the other genes involved (**Table 1**)  Impact of ALS-related genes on mitochondrial functions. Pathogenic variants of ALS-proteins associated with altered mitochondrial functionsSOD1TDP-43C9ORF72FUSCHCHD10TBK1OPTNSIGMA1R

Paper: PMC8951432
